Paper: PMC9834574
Gene lists read by software from the paper's tables and supplementary files (Rummagene). Names were converted to human gene symbols, whatever the organism studied; row order is not kept.

Column: LSA-2022-01411_TableS5.xlsx-proteinGroups_isoforms_tsv-Unnamed_6
Genes (87): SORBS1, FBLN1, APOL2, LMNA, KNG1, SYNPO, ELN, LMO7, REXO2, GSN, PKM, SLMAP, KTN1, PFN2, ATP2A2, SFXN4, ATP5F1A, MOCS2, COL6A3, RTN4, TNS1, SORBS2, PNKD, FLII, NDUFV3, IMMT, TTN, DNM2, LYPLA1, EEF1D, PSMD4, LDB3, PHKB, SDCBP, PALLD, PDLIM3, ANXA6, ITGA7, PLIN4, MLIP, P4HA1, CACNA2D1, ATP2B4, DNAJB6, SGCD, OGDH, TPD52L2, DTNA, TPM1, SYNPO2L, SYNPO2, HSPB7, PLEC, SPTBN1, NDRG2, PFKFB2, ATP6V1H, ARPC1A, CAST, ALDH2, TPM2, SPTAN1, ILF3, ITGB1, DNM1L, NHERF2, SMTN, MAP4, UGP2, ABLIM1, LIMCH1, OBSCN, TPM3, LRRFIP1, CORO6, TOR1AIP1, ANKRD2, NNT, CLASP2, POSTN, ASPH, PDLIM5, TNXB, FLNC, ENO1, TOM1L2, TPM4
